Paper: PMC2770543
Source: Rummagene, which extracts columns of genes from supplementary tables. Genes are given as human symbols even where the study used another organism, and not in the table's order.

Column: 1475-2875-8-232.nxml--Gene
Caption: Germany. A total of 82 SNPs within a 522 kb region on human chromosome 5q3**1**  Allele frequencies and association tests for SNPs in 5q31 cytokine clusterSLC22A4SLC22A5LOC441108IRF1IL5RAD50IL13IL4KIF3ASEPT8ANKRD43
Genes (10): SEPTIN8, IL4, SOWAHA, KIF3A, SLC22A4, RAD50, SLC22A5, IL13, IL5, IRF1
